Paper: PMC7339813 (part 1 of 2)
Source: Rummagene, which extracts columns of genes from supplementary tables. Genes are given as human symbols even where the study used another organism, and not in the table's order.

Column: Supplementary_Data2.docx-0-Name
Caption: 2,825 DEGs and upregulated 1,330 DEGs compared to the NC group (Fig. 2B and **Table SI**)  Supporting Data
Genes (32): LINGO3, HGFAC, FAM222A, MT1A, NGFR, TTBK1, LONRF2, NECAB2, ESPN, NELL2, PDK4, H2BC18, H4C14, TSPAN7, ZCCHC12, H4C4, PEG10, GATM, H2BC5, H3C4, DISP3, TLL2, CATSPERD, AP3B2, CASTOR2, H4C8, SHISA7, DACH2, MT1X, NKAIN2, CACNA1I, PDIA2

Column: Supplementary_Data2.docx-1-HAP1
Caption: 2,825 DEGs and upregulated 1,330 DEGs compared to the NC group (Fig. 2B and **Table SI**)  Supporting Data
Genes (35): CLSTN2, RND1, H2BC21, NPTX2, EFR3B, H1-2, ABTB3, H4C5, OSGIN1, H3C2, IZUMO4, EBF3, BSN, AZU1, TIGD3, SRXN1, CSPG5, GPC5, KCNC3, FZD3, H2AC13, SLC27A6, MGAT4A, CYP46A1, EREG, H2AC18, DACH1, H1-4, KIF5C, KRT17, RARB, SORBS1, CHST1, MAFA, DNAH6

Column: Supplementary_Data2.docx-2-BAIAP3
Caption: 2,825 DEGs and upregulated 1,330 DEGs compared to the NC group (Fig. 2B and **Table SI**)  Supporting Data
Genes (42): OTULINL, PDZD4, RDH16, UNC79, H2AC6, SLC7A11, MIDN, HES6, CXCL6, KLRD1, ABCB1, H4C15, CHGB, TRIM36, TXN, H2BC17, ARC, H2BC15, H2AC11, ARHGAP30, ASPDH, RPS6KA1, CCN2, HOXA5, EFHD1, SBK1, H2AC8, GOLGA6L9, ZNF559-ZNF177, ERVMER34-1, FBXL14, CLDN9, EFCAB12, H1-5, RP1L1, ID1, FTL, H2AC16, FOS, IQCN, CRB1, RIMKLA

Column: Supplementary_Data2.docx-3-ST6GALNAC3
Caption: 2,825 DEGs and upregulated 1,330 DEGs compared to the NC group (Fig. 2B and **Table SI**)  Supporting Data
Genes (35): TXNRD1, PCDH9, PTGS2, ELMOD1, MT2A, GAREM1, EML6, NQO1, NOS2, ADGRL3, STOX1, MYLIP, ATP2A1, LRRC4B, SH3GL2, PRDX1, NPB, MT1E, ABLIM2, ARID3C, DNER, H3C10, FGFR3, POU3F1, SLC6A17, GK, ID4, ADCY1, DCXR, H2AC19, EPHB1, TDRD12, TMEFF2, TINCR, ROPN1L

Column: Supplementary_Data2.docx-4-IFITM10
Caption: 2,825 DEGs and upregulated 1,330 DEGs compared to the NC group (Fig. 2B and **Table SI**)  Supporting Data
Genes (37): TFPI2, NOS1AP, MMP3, ABCG2, ABCD2, SEMA3G, ZFP36, TMEM59L, GCAT, ABCG1, HPX, BEX1, LAGE3, YPEL1, RTN1, TPPP, DNASE1L2, BAMBI, REEP6, CYP2B6, CBARP, KDR, SLCO5A1, KIAA1958, MSANTD1, CXCL5, SOX11, H4C11, ANGPTL6, HOXA1, APC2, NABP1, SLC2A1, PTGR1, STC1, SEMA6C, TEKTIP1

Column: Supplementary_Data2.docx-5-AP000275_65
Caption: 2,825 DEGs and upregulated 1,330 DEGs compared to the NC group (Fig. 2B and **Table SI**)  Supporting Data
Genes (39): PTGER3, ATP8A1, GDF11, PLS1, OSBPL6, KHK, VGF, PEAK3, PNPLA2, LRRC73, HPSE, RBM14-RBM4, CXCL8, GREB1L, H2BC11, SYP, CYP2E1, FZD8, NUTM2D, TSPAN12, CEND1, ID3, BICDL1, POLN, GPX3, SAT1, H2BC9, GSR, RAB39B, NKX3-1, GRIN2C, SHBG, KLF15, MMP10, ZSWIM5, ODC1, SPATA31G1, POMC, DLX2

Column: Supplementary_Data2.docx-6-AP000769_1
Caption: 2,825 DEGs and upregulated 1,330 DEGs compared to the NC group (Fig. 2B and **Table SI**)  Supporting Data
Genes (42): CHST2, ZNF177, COL11A2, SQSTM1, PODXL, ZNF483, GAPDH, PLEKHH1, CRYGS, RAB44, FTH1, ABCA3, HOMER1, PPM1L, APLP1, P3H2, ARHGEF26, PRKAR2B, TXNIP, CHD5, CDH26, FOXL2, RASL11A, LZTS3, ADGRA3, SPMAP2L, EBF2, KIAA0319, C1orf226, APLN, SPACDR, LRP1B, ZNF891, MMP16, DNAJC6, CDO1, MARCKSL1, FOXA1, BTG1, PIP5KL1, JPH1, NRG2

Column: Supplementary_Data2.docx-7-AL021068_1
Caption: 2,825 DEGs and upregulated 1,330 DEGs compared to the NC group (Fig. 2B and **Table SI**)  Supporting Data
Genes (42): C1QTNF12, CARD9, MCOLN1, TMT1B, RAB3IP, TUBB4B, HEXIM1, LAG3, ASRGL1, FZD9, NPTXR, NRARP, DUSP6, MFSD2A, H4C16, DNAI7, HAUS3, PCLO, FOXL1, PCBP3, RHOB, ADRB2, TBC1D8, TIPARP, GLCCI1, ATP6V1B1, GCLC, IL3RA, IRX5, NDNF, DHRS3, GCLM, ENDOD1, H2AX, PLA2G4A, ALDH5A1, RELT, RABIF, FCGBP, BRD2, SLC4A5, GRIA4

Column: Supplementary_Data2.docx-8-ZSWIM6
Caption: 2,825 DEGs and upregulated 1,330 DEGs compared to the NC group (Fig. 2B and **Table SI**)  Supporting Data
Genes (42): H2AC15, NFKBIZ, CDK5R1, SERPINB9, ANKRD37, BCO2, FOXF1, KLF2, SLIT2, PRRG1, SERTAD1, NUTM2A, ALDOA, C16orf46, SERPINI1, OVGP1, TMEM132B, EPHA7, SYNM, OTUD7A, PPM1J, ADPRHL1, CNNM4, HK2, DGCR2, CDR2, ABAT, PIGH, TSGA10, SLC6A8, ORAI1, CEP19, BSCL2, PUS7, AARD, NDRG1, EGR1, ARL6, GP1BA, RHEBL1, CSRNP1, TMEM38B

Column: Supplementary_Data2.docx-9-PLEKHG4B
Caption: 2,825 DEGs and upregulated 1,330 DEGs compared to the NC group (Fig. 2B and **Table SI**)  Supporting Data
Genes (42): FBXO24, ABTB2, PIM3, INA, GLCE, KIF3A, NLGN1, NECTIN1, SIPA1L2, FOXRED2, MT1M, MAPK8IP1, TMPRSS9, AASS, DRD4, RUNDC3B, ITPR2, HOXA3, NRGN, SLC22A17, ZNF804A, SPTBN2, FAM227B, NUDT7, TMEM86A, BNIP3, DIPK2A, NKAPL, H2BC12, TRAPPC14, MADCAM1, NMT2, TYW1B, FAM241A, ABCC2, FAM219A, CALML6, ARHGAP26, ARG2, SIRT1, RAB3A, SLC12A2

Column: Supplementary_Data2.docx-10-GPR63
Caption: 2,825 DEGs and upregulated 1,330 DEGs compared to the NC group (Fig. 2B and **Table SI**)  Supporting Data
Genes (45): CTSA, KIF21A, ACADVL, SLAIN1, ABCA1, LEAP2, DISP2, FASN, XPR1, DGKQ, PLCB1, PLOD2, DGAT1, ATF3, KBTBD8, PC, NCAM1, CCNJL, GSS, UXS1, RELL1, GCDH, MUC4, HOXA2, RALGPS1, POLR2A, AMN1, TMEM225B, ATP1A3, SP4, BRI3BP, H3-3B, KCNE4, GRHL1, SLC30A3, PRTG, FAM89B, GLA, ABHD3, G6PD, JAKMIP3, PKNOX2, CXCL1, WDR97, OGA

Column: Supplementary_Data2.docx-11-CHKA
Caption: 2,825 DEGs and upregulated 1,330 DEGs compared to the NC group (Fig. 2B and **Table SI**)  Supporting Data
Genes (40): ALDH3A2, CHD7, PARM1, PDPK1, PDXP, ARHGAP39, CTH, NUDT11, NANOS1, PPP4R4, KIF27, PELI1, SLC23A2, C1QL1, PCSK5, MT1G, SOX9, ZNF711, ASIC3, SYT1, LRP8, SLC16A1, REC8, NEU1, ETV5, SRD5A3, PDE3B, PIK3R3, GDE1, TTLL12, C9orf72, GSTM3, SLC2A13, MASP2, EFCAB5, ATP10D, RHPN2, DDIT3, TTYH2, PHC2

Column: Supplementary_Data2.docx-12-TRNP1
Caption: 2,825 DEGs and upregulated 1,330 DEGs compared to the NC group (Fig. 2B and **Table SI**)  Supporting Data
Genes (40): WDCP, DUSP1, MPHOSPH9, RHBDL3, TPI1, MSS51, H1-0, YJEFN3, ZFAND4, FGD4, FAT3, QTMAN, EFNB2, GMCL1, MICA, CHCHD7, JUND, TENT4B, GPRIN1, NR4A2, GPRC5A, ATP6V0A1, GABRE, DYNLL2, ZNRF2, SOCS7, ITPR1, EPOP, KRTAP1-5, MYCBPAP, ADI1, PNRC1, CASZ1, AKR7L, SDC2, KDM3A, ZNF280C, RFESD, LIPG, SMCHD1

Column: Supplementary_Data2.docx-13-LINC00087
Caption: 2,825 DEGs and upregulated 1,330 DEGs compared to the NC group (Fig. 2B and **Table SI**)  Supporting Data
Genes (40): PIGX, FLNC, NR4A1, LRRC8C, KLHL11, HSPA1B, SEC31B, NR6A1, SLC25A1, FNBP1, PCDH11X, CHAC2, SAMD5, STUB1, CCNYL1, GLTPD2, HOXB5, ACAP3, C19orf18, UST, HTT, LRRC8B, ISOC1, STRIP2, EPDR1, MARCHF3, ARL4D, LDHA, ADHFE1, NFYA, ZNF124, ATP2A3, MBD6, PGD, SYNE2, AGFG2, EPHX1, SBF1, ZNF433, ADIPOR2

Column: Supplementary_Data2.docx-14-CTD-2574D22_2
Caption: 2,825 DEGs and upregulated 1,330 DEGs compared to the NC group (Fig. 2B and **Table SI**)  Supporting Data
Genes (45): MAPK8IP3, ABHD17B, JMJD7-PLA2G4B, CSRNP2, ZBTB11, ELOVL4, EXOC6B, TMEM201, GNB1L, IER3, PABPC3, TDRD6, AKR1C1, PDK3, RNASEH2C, SLC18A2, EDA, FAM53B, OGDH, INSIG1, EPB41L5, MEX3D, CHMP1B, CREG1, CCDC138, CRISPLD2, ALDH6A1, PDLIM3, ZNF852, HDAC3, CXCL3, CALM1, SNRNP25, FADS1, KLHL21, DENND6A, TBX2, CLDND1, STXBP1, UNC119B, BCKDHB, ACSL1, AGTR1, WASHC4, TRIM28

Column: Supplementary_Data2.docx-15-PYGB
Caption: 2,825 DEGs and upregulated 1,330 DEGs compared to the NC group (Fig. 2B and **Table SI**)  Supporting Data
Genes (43): PPP2R3B, NECTIN3, TTC12, GFPT2, GIT1, LHFPL2, ANKRD50, SLX4, HOXB4, P4HA1, NAB2, DENND4A, NR3C2, FZD1, TRAPPC9, B3GNT2, HACD2, NR2F1, SCLY, KIF1B, TNPO1, PUS3, BCL2L11, RPRD1A, TSPAN33, DMXL2, ZC3H10, LAT, PTGER2, PILRB, SLC48A1, TOR1B, SIK1, LRRC20, EIF4A3, NXF1, ADAM8, PCDH7, TBC1D16, CDHR5, PPTC7, MTMR12, SESN3

Column: Supplementary_Data2.docx-16-CEP85
Caption: 2,825 DEGs and upregulated 1,330 DEGs compared to the NC group (Fig. 2B and **Table SI**)  Supporting Data
Genes (44): EEFSEC, ARMH4, SFMBT2, AR, RAB6B, RADX, FAM221A, RCBTB2, TMEM178A, PTPRN, LRPAP1, DEPDC7, UNC13B, PDE6D, ZCCHC2, UPK3BL1, ALDOC, PTPRJ, EFCAB13, MAST2, TAF4, TEC, SPP1, HMOX1, ANKRD30BL, PIM2, GET4, AFDN, SIRT4, ADAM15, PPM1H, HNRNPU, GGPS1, OTUD3, NDST2, PAXBP1, MINPP1, SLC5A6, SOBP, TNRC6C, TTC21B, HERC3, IGF2R, CABYR

Column: Supplementary_Data2.docx-17-UNC13D
Caption: 2,825 DEGs and upregulated 1,330 DEGs compared to the NC group (Fig. 2B and **Table SI**)  Supporting Data
Genes (45): RPS6KA5, ATP6V0C, NIPA1, CPNE1, LSMEM1, ABCC10, CILP2, PPAT, PDZD8, PYGO2, GPR137C, UBR3, ZNF506, RTL5, SMIM29, LENG8, THAP9, ROBO1, AKAP7, HMGA1, TOM1L2, ZKSCAN2, SLFN5, METTL25B, HS6ST1, UNC5B, GUCA1B, PCDHGB4, DECR2, RAD54L2, THNSL1, RHBDD2, PAIP2B, CASTOR2, BACC1, NARF, IL1RAP, TEX30, CEMIP2, HPCAL1, IDI1, ZNF837, SLC6A6, SSH2, DPY19L1

Column: Supplementary_Data2.docx-18-PCSK1N
Caption: 2,825 DEGs and upregulated 1,330 DEGs compared to the NC group (Fig. 2B and **Table SI**)  Supporting Data
Genes (40): PLXNA3, SOX13, EGR2, CORO2A, AHR, S1PR1, KCTD13, RNFT2, UBIAD1, MRNIP, RMC1, TIMP1, IPMK, KLHL24, PNP, TECR, CDC14A, CCDC93, ATP6V0B, EIF1, NUDT16L1, HBEGF, DONSON, NCOA7, RETREG2, SNX25, HMGN2, PPP1R13B, ELAC1, SEMA6D, STK32C, RNF150, BTD, IRF1, MPND, OPN3, GNPTG, ITGA1, MAPKBP1, ENTPD5

Column: Supplementary_Data2.docx-19-GDNF
Caption: 2,825 DEGs and upregulated 1,330 DEGs compared to the NC group (Fig. 2B and **Table SI**)  Supporting Data
Genes (47): STRBP, SIRT7, POLG, NHERF1, ZNF28, DNAJB1, PTPN12, ALDH4A1, FADS3, MTM1, SARAF, ARHGAP4, TMEM184B, NINJ1, HEMK2, MFSD12, CYP2U1, SLC38A2, INAFM2, TUT1, TM4SF1, RNF141, SRRM2, FGF2, KDM1B, ING5, RETREG3, TESK2, STAC, ARIH1, PITHD1, MTERF3, ATP1B3, C2CD3, HSP90AA1, GAS2L3, OCEL1, SOX4, SECISBP2, BEST1, ZFAND5, TPRN, TTLL7, SKI, EXOC6, MAP1LC3B, MGST1

Column: Supplementary_Data2.docx-20-KANSL1L
Caption: 2,825 DEGs and upregulated 1,330 DEGs compared to the NC group (Fig. 2B and **Table SI**)  Supporting Data
Genes (41): CYB5D2, SLC25A30, PHTF2, SLC35D1, PTPRA, GPHN, UNC119, ERN1, GATA5, SLC26A6, CMSS1, ULK1, MCRIP1, ZMYM1, CCDC85B, UBR4, JPT1, MAFF, SPRYD3, TYW5, PAQR8, ZNF491, NPHP4, RAPH1, VPS26A, CKS2, PCDH10, GXYLT1, USP49, NFATC3, STIM2, ZNF540, EGLN1, SNRPN, C10orf143, FGD6, PKIA, WDR17, TMBIM6, ATP1B1, AMFR

Column: Supplementary_Data2.docx-21-LIN7C
Caption: 2,825 DEGs and upregulated 1,330 DEGs compared to the NC group (Fig. 2B and **Table SI**)  Supporting Data
Genes (44): KLHL8, DRC10, EIF4A1, RLIG1, NUP188, HELZ2, MAP3K9, CDC7, GDI1, MLLT3, TSPAN31, SDR39U1, CEP76, KATNBL1, DMAC2L, IDH3A, AFG2B, ZNF347, HIF1AN, CSAD, SPTSSA, SLC25A27, ZNF75A, TOM1, ST3GAL3, LARP1B, RCC1, MMP17, EMC9, PIAS3, CALML4, SBNO1, INTS7, EIF4EBP2, SLFNL1, ENC1, TMEM179B, PITPNA, LUZP1, USP11, PHIP, METRN, CIRBP, CCNE2

Column: Supplementary_Data2.docx-22-ARHGAP32
Caption: 2,825 DEGs and upregulated 1,330 DEGs compared to the NC group (Fig. 2B and **Table SI**)  Supporting Data
Genes (41): UBE2O, DUSP5, LAMA3, ATP6V0D1, SUSD6, AKAP8L, WDR31, GPR155, ORC4, TANGO2, UBAP1L, FANCM, IL13RA2, TGFB1, SLC25A44, FLNB, TALDO1, PIK3C2B, CLCC1, TFAM, ABCC1, ZDHHC18, ZNF850, AQP11, PCBP2, RFX2, DBI, GEMIN5, ZNF761, ALAS1, LUC7L, HECTD4, LTO1, QSOX2, FAM117B, ARHGEF28, MAPT, RHOBTB3, AP1S3, PANK3, RAB9B

Column: Supplementary_Data2.docx-23-NGLY1
Caption: 2,825 DEGs and upregulated 1,330 DEGs compared to the NC group (Fig. 2B and **Table SI**)  Supporting Data
Genes (44): PKM, RALGAPA2, EIF5A2, PREP, OSER1, GALNT12, TRIM66, ADCK5, TAF8, CRY2, SIN3A, APMAP, H3-3A, EPHA4, RNF123, NT5M, DTNB, ZNF611, EXT2, FGFR1OP2, GOLGA6L9, KLHL15, HOXB2, ABHD12, KLF5, TTPAL, NXPH4, TXNDC16, ENOX1, TWIST1, HHEX, PCYT2, ABCD3, CDH24, TRIM33, TOR1AIP2, ANKZF1, INTS8, PIGF, SCAMP2, PENK, SLC35F6, CHD1, CDKN2AIP

Column: Supplementary_Data2.docx-24-SEMA6A
Caption: 2,825 DEGs and upregulated 1,330 DEGs compared to the NC group (Fig. 2B and **Table SI**)  Supporting Data
Genes (42): ELAPOR1, ZNF737, RNF24, PPP6R3, HSPA4L, AFG3L2, PRKRA, NEMP1, GLS, FNBP4, MANBA, VASN, CDKN2D, GSTP1, INTS1, RALGPS2, MAP1LC3B2, PTPN1, GGA2, SLC8B1, TMEM242, ARSK, BAIAP2, FOCAD, CLN6, BCL2L2-PABPN1, ARHGAP27, SENP2, THEM6, KIAA0319L, DHTKD1, NFKBIA, SGSM3, CCDC77, CBX4, PNMA1, GLRX2, ZSCAN23, SFI1, ATG4B, INPP5F, ZNF669

Column: Supplementary_Data2.docx-25-SRGAP3
Caption: 2,825 DEGs and upregulated 1,330 DEGs compared to the NC group (Fig. 2B and **Table SI**)  Supporting Data
Genes (47): POLG2, TRIB1, RSRP1, TUSC2, HSF2, TNK2, ZIK1, HS3ST3B1, PSKH1, ZBED8L, CDH2, NFRKB, FAM120AOS, CHST7, ZNF442, TOLLIP, EEF1AKMT1, STIMATE, RPGR, ARRDC4, PCNX3, GKAP1, GTPBP6, DGKE, DCAF10, GLRB, CHST12, ASPH, UBE2W, TAF5, TCAF1, SNN, NT5C3A, CYTH1, SIPA1L3, EIF1B, FAM133B, CAPRIN2, THAP8, ZFYVE16, POLR2H, ZNF117, TSPYL2, TAX1BP3, NEK9, LRRC24, SLC66A3

Column: Supplementary_Data2.docx-26-HHAT
Caption: 2,825 DEGs and upregulated 1,330 DEGs compared to the NC group (Fig. 2B and **Table SI**)  Supporting Data
Genes (46): NCEH1, SPEN, PIP5K1C, GRK5, FBXO21, TLE1, CCNT1, ZNF701, SARM1, ZNF718, TCAIM, SAMHD1, APLP2, STK3, TES, ABCC5, AP1AR, RABL2B, UBE2D4, RANBP10, GPATCH2, TRMO, HSPA12A, TBCD, SLC4A4, CPNE3, STK26, CABLES2, GPN3, ZYG11B, SEC11C, GDF15, ZC3H12B, CASP9, IRS2, CCDC126, ANKRD54, TNFRSF12A, C2CD2L, KMT5C, MTFMT, WASF3, FBXL6, DVL2, CD46, SLC30A6

Column: Supplementary_Data2.docx-27-INPP4A
Caption: 2,825 DEGs and upregulated 1,330 DEGs compared to the NC group (Fig. 2B and **Table SI**)  Supporting Data
Genes (14): SCAMP4, RBAK, B3GALNT2, SLC45A1, SPTAN1, NETO2, DNM3, EPS8, TST, COX19, PGBD2, MAPRE2, RPAP3, GRIK2

Column: Supplementary_Data2.docx-28-Name
Caption: 2,825 DEGs and upregulated 1,330 DEGs compared to the NC group (Fig. 2B and **Table SI**)  Supporting Data
Genes (32): MTFR2, ASPN, PSTPIP1, RAD54L, DENND2D, CDC42EP5, ADM2, CEMIP, PRLR, FMO2, EFNB3, GDF5, CCN4, PBK, ADH1B, HTR2B, PLN, PLA2G5, SMTNL2, TNFSF15, SLC28A3, CCL11, GADL1, SCN2B, PRRT2, INMT, RASL12, HAS2, GRPR, FER1L6, E2F2, SLC14A1

Column: Supplementary_Data2.docx-29-TRPC5
Caption: 2,825 DEGs and upregulated 1,330 DEGs compared to the NC group (Fig. 2B and **Table SI**)  Supporting Data
Genes (38): ELFN1, NDP, IL7R, GRIA1, TSPOAP1, MFAP2, ACKR4, SLC51B, CSF2, OGN, UBE2C, HTR1B, HR, SCN2A, KBTBD13, FABP3, FOLR3, CLCA2, TESMIN, VEGFD, VCAM1, ESR1, ADRA2A, ANO3, GDF10, IGDCC4, IRAG1, ATP1A2, GRIK4, MRAP, WFDC1, KIF18B, PHEX, SMIM1, RIPOR3, OSCAR, ACOX2, MSR1

Column: Supplementary_Data2.docx-30-AC008063_2
Caption: 2,825 DEGs and upregulated 1,330 DEGs compared to the NC group (Fig. 2B and **Table SI**)  Supporting Data
Genes (41): CASS4, BMP5, LMOD3, CAMK2A, ABCA9, RIPK3, ELANE, SLC38A11, UBXN10, LAMC3, NEK2, TM6SF1, PLXDC1, CA11, SHROOM2, ADCY4, E2F8, FNDC11, HSPB2, HOGA1, MILR1, SLC2A5, DLGAP1, OMG, RUBCNL, SLC1A7, CRABP2, ENAM, OXTR, GNA14, ADH1A, HIF3A, SLC37A1, LCTL, IL21R, PTGIS, PTGIR, SULT1A1, ADAMTS10, NHLRC4, CHRDL2

Column: Supplementary_Data2.docx-31-SCN3A
Caption: 2,825 DEGs and upregulated 1,330 DEGs compared to the NC group (Fig. 2B and **Table SI**)  Supporting Data
Genes (39): RGN, ADAMTS8, TLE6, BATF3, IL16, OLR1, IL32, STEAP4, PTPRB, RHOJ, CCKAR, SAMD11, RSPO1, NPAS4, ANKRD1, CYP3A7, PLA2G3, CHRNA1, KIF26B, CCR1, TMSB4Y, CCL8, SBK3, INPP5D, IGFN1, HSPB3, ASTN1, TNFRSF18, ENPEP, CRYAB, SORBS2, IL34, VSTM2L, ABCA6, APOL4, KLHL30, DMC1, SLC38A5, PYCR1

Column: Supplementary_Data2.docx-32-LRRC32
Caption: 2,825 DEGs and upregulated 1,330 DEGs compared to the NC group (Fig. 2B and **Table SI**)  Supporting Data
Genes (35): GRB7, PALMD, LRRC2, PRKAG3, CBFA2T3, MKI67, GYPC, FES, EXOC3L4, ITGA8, PINLYP, CLCNKA, TEX26, VWA2, MACROH2A2, ART5, FAM9C, TNFRSF6B, SOX15, ACOT12, ANO1, IGF1, XKR5, FMNL1, PTCHD4, SYNGR3, ICAM4, ADH1C, NXPH3, TMEM102, SERTAD4, VEPH1, SPC25, ACTR3C, KCNE3

Column: Supplementary_Data2.docx-33-KIF20A
Caption: 2,825 DEGs and upregulated 1,330 DEGs compared to the NC group (Fig. 2B and **Table SI**)  Supporting Data
Genes (41): CILP, ANKRD30B, ADCY8, WNT2, SULT4A1, ANKRD33, NAGS, ADCY7, APOBEC3B, NOSTRIN, ACTC1, PLEKHG4, BRINP2, NRTN, SIGIRR, ADAMDEC1, C4B, EVI2A, PRRG3, ITGA10, SGCD, PRELP, C2CD4A, NMUR1, ACSS1, STAP2, ANGPTL1, OAS1, ECM2, GALNT15, TSKS, IFI44L, SULT2B1, RGS11, PTX4, DGAT2, SLC17A9, FMN1, NDC80, RTN4RL2, MCF2L2

Column: Supplementary_Data2.docx-34-MAP3K7CL
Caption: 2,825 DEGs and upregulated 1,330 DEGs compared to the NC group (Fig. 2B and **Table SI**)  Supporting Data
Genes (42): CDK15, MAB21L3, PLPP2, FAM13C, CFAP58, FBLIM1, LRMDA, TRIM55, HTR2A, TXNDC2, GAL3ST4, NUF2, CD34, CCIN, PARP15, ACSL5, KIF14, COL21A1, FGFR4, KCNJ12, CENPA, SLC15A3, SPARCL1, COL3A1, BTC, COL15A1, GTSE1, NNMT, RASGEF1A, GRIN2A, ROBO4, CHI3L2, MYOC, RAPGEF3, MYBL2, AURKB, MRGPRF, TNFRSF10C, TCEA3, SERPINB7, MXRA5, NLRP10

Column: Supplementary_Data2.docx-35-CAND2
Caption: 2,825 DEGs and upregulated 1,330 DEGs compared to the NC group (Fig. 2B and **Table SI**)  Supporting Data
Genes (41): KCNH2, INSYN2B, IRF6, C1QTNF5, ARHGEF5, HAPLN1, TMEM176B, NINJ2, RAB37, RHBDF2, TNFRSF11B, MAMDC2, CCDC102A, CDC20, CTHRC1, FAM131C, SGCA, GASK1B, NHSL2, PAPPA, ACVRL1, BEGAIN, RTP4, TLR3, MST1R, TXLNB, MYBPH, LGALS9, NYNRIN, TENM2, ABCA8, TNNT2, FAM20A, CDK1, LRRC3, TNC, NFATC4, FGF1, THBD, TROAP, MAPK10

Column: Supplementary_Data2.docx-36-DNALI1
Caption: 2,825 DEGs and upregulated 1,330 DEGs compared to the NC group (Fig. 2B and **Table SI**)  Supporting Data
Genes (46): FXYD1, ARSI, KRT19, ADORA1, PGF, LIMS2, HSD3B7, CASP10, SPOCD1, SHROOM3, KRT80, HJURP, TNFAIP2, SH3TC2, IL6, MLKL, SLC44A3, HAVCR2, ACTG2, RAB42, UHRF1, COL6A3, DLGAP5, ELN, ANGPTL2, COL9A2, CCNB2, STMN2, STING1, DBNDD2, OLFML2A, ITIH5, OLFML1, BIRC5, PLP1, TNFSF12, ADAM33, RTL9, B3GALT2, CLDN7, PRCD, RASGRP2, SPC24, ADAM12, BUB1B, FCGR2A
